Paper: PMC11575155
Source: Rummagene, which extracts columns of genes from supplementary tables. Genes are given as human symbols even where the study used another organism, and not in the table's order.

Column: 13075_2024_Article_3437.nxml-Table_1-Gene
Genes (7): FOXP3 GAPDH GATA3 PLXNA1 PLXNB3 RORC TBX21
